Source: Rummagene, which extracts columns of genes from supplementary tables. Genes are given as human symbols even where the study used another organism, and not in the table's order.

Genes (8): TREM2, GRN, ABCA7, BIN1, SORL1, APOE, PICALM, TMEM106B
Column: 401_2025_Article_2954.nxml-Table_2-Gene

Paper: PMC12598690
